Gene lists read by software from the paper's tables and supplementary files (Rummagene). Names were converted to human gene symbols, whatever the organism studied; row order is not kept.

Genes (1095): A2ML1, AARS1, ABAT, ABCC3, ABCC9, ABCD4, ABCG1, ABHD17C, ABI3BP, ACACB, ACAN, ACER3, ACP2, ACSL1, ACSL6, ACSM2B, ACSS1, ACTL8, ACY3, ADAM7, ADAMTS13, ADAMTS3, ADARB2, ADCY10, ADCY8, ADD2, ADGRB3, ADGRE1, ADGRF1, ADGRG3, ADGRL2, ADORA3, ADRB2, AFAP1L1, AFG2B, AGBL2, AGMO, AKNA, ALB, ALDH2, ALDH3A2, ALDH4A1, ALDOB, ALPK3, AMBP, AMHR2, ANKAR, ANKLE2, ANKRD13B, ANKRD33B, ANKRD6, APAF1, APOL6, APOOL, APPBP2, ARAP1, ARAP2, AREL1, ARHGAP12, ARHGAP26, ARHGAP28, ARHGEF10, ARHGEF17, ARID3B, ARID5B, ARL11, ARL4D, ARL6, ARMC9, ARRDC3, ARSB, ASB15, ASTN2, ASXL3, ATAD1, ATF3, ATG4A, ATL1, ATMIN, ATP6V0A4, ATP6V0E2, ATP7A, ATP8A1, ATP8A2, ATP8B3, ATRNL1, B4GALT4, BBS10, BBS9, BCAM, BCAS1, BCL11A, BCL11B, BCL2, BCL2L14, BICD2, BIN2, BIVM, BLM, BLOC1S5, BLTP3B, BLZF1, BMAL2, BNIP2, BOD1, BPI, BPIFB4, BRF2, BRPF1, BSN, BTBD8, BTG2, BTN1A1, BTN3A1, C12orf56, C18orf54, C1QTNF9B, C1orf198, C1orf50, C20orf202, C2orf92, C4orf33, C5orf15, C6orf163, C9orf72, CA12, CA14, CA8, CACNA1C, CACNA1D, CACNA2D1, CAD, CADM2, CALD1, CAMK1, CAMSAP2, CAPN11, CAPN7, CAPN8, CAPRIN2, CARD19, CASK, CASKIN1, CASP10, CASTOR2, CATSPERG, CBFB, CBX7, CCDC102B, CCDC181, CCDC186, CCDC190, CCDC197, CCDC33, CCDC80, CCL16, CCL23, CCL25, CCNE1, CCP110, CCR8, CD160, CD163L1, CD226, CDC42BPA, CDC42EP3, CDCP1, CDH12, CDH20, CDH23, CDHR3, CDK15, CDK19, CDK6, CEACAM8, CELA2A, CENPL, CEP126, CEP152, CEP70, CEP78, CEP97, CETP, CFAP251, CFAP263, CFAP69, CFAP97D2, CGAS, CGB2, CHAC1, CHDH, CHL1, CHM, CHRNA6, CHST15, CIMIP5, CLCN7, CLEC11A, CLEC1B, CLEC4M, CLIP2, CLMN, CLP1, CLPTM1, CLRN1, CLU, CLXN, CMTM8, CNDP1, CNEP1R1, CNPPD1, CNR1, COG1, COL12A1, COL13A1, COL18A1, COL19A1, COL4A2, COL8A1, COQ7, COQ8A, CORO2A, COXFA4L3, CPEB3, CR1, CREB3L2, CREBRF, CREG2, CRYL1, CSF3R, CSMD2, CTDP1, CTIF, CTSL, CTSO, CYP1B1, CYP24A1, CYP2R1, D2HGDH, DAB1, DCLK2, DCLRE1A, DCST1, DCUN1D4, DDHD1, DDR2, DDX51, DEF6, DENND5A, DET1, DGCR2, DGCR6L, DGKG, DGLUCY, DHH, DHX33, DIO2, DIP2B, DIPK2A, DLG3, DMD, DMPK, DNAAF9, DNAH14, DNAH3, DNAH5, DNAH8, DNAH9, DNAJA4, DNAJC13, DNAJC16, DNAJC18, DNAJC22, DNAL4, DNM1, DOCK11, DOCK5, DOK3, DOK6, DOP1B, DPH1, DPP6, DPP9, DPY19L4, DRC7, DRD5, DROSHA, DXO, DYNC2I1, DYRK3, DZIP3, ECE1, ECHDC2, EDNRA, EEF2K, EFHC1, EFR3B, EHBP1, ELAVL4, ELK1, ELL, ELMO2, ELN, EML3, EML5, EML6, EMP2, EMX1, ENO4, ENPP1, EOGT, EP300, EPHA4, EPHB1, ERCC6, ERCC6L, ERCC6L2, EREG, ERLIN2, ERLN, ERMP1, ESRP1, ETV1, EVA1C, EXO5, EXOC7, EXOSC10, EXPH5, EXT2, FAAP100, FAM107A, FAM117B, FAM13A, FAM168B, FAM171B, FAM186A, FAM78B, FANCE, FANCF, FAS, FAXC, FBXL16, FBXO16, FBXO30, FBXO31, FBXO42, FBXO43, FBXW10B, FER, FERRY3, FGD4, FGF13, FHL1, FJX1, FKBP5, FKBP9, FMO5, FMOD, FN1, FNDC3A, FNDC3B, FOLR2, FOS, FOSB, FOSL2, FOXC2, FOXP2, FSD1L, FUT3, FYB1, G6PC2, GAB1, GADD45A, GARNL3, GBF1, GCA, GCNT3, GCNT4, GDAP2, GDPD4, GDPD5, GGT7, GHRHR, GIMAP2, GJA1, GJB1, GJD3, GK, GLB1L3, GLIPR1L2, GLS2, GLYAT, GNAI1, GNAQ, GNLY, GNPTAB, GORASP1, GP1BA, GPATCH1, GPC5, GPNMB, GPR137C, GPR19, GPSM1, GPX8, GRAMD1A, GREB1L, GRIPAP1, GRM6, GSDMB, GSDMD, GSTO2, GTF2E2, GTPBP2, GUCA1B, GULP1, H3-4, H3C7, HACL2, HAND2, HAP1, HBB, HCK, HDAC11, HDX, HECTD1, HECTD4, HELZ, HEMK1, HEY2, HGH1, HHAT, HOOK1, HOXA13, HOXB4, HP, HPS6, HROB, HS6ST3, HSD17B14, HSD17B2, HSPA4L, HTT, IDNK, IFNGR1, IFT172, IGF1, IGF1R, IGFBP2, IGHMBP2, IGSF8, IGSF9B, IKZF2, IL21R, IL33, IL4I1, ILDR2, INTS4, INTS6L, INTU, IQSEC1, IRS1, ITGAL, ITGB8, ITLN1, ITPR3, ITPRID1, IZUMO3, JADE3, JAK2, JMY, JUP, KANK1, KANK3, KANSL3, KANTR, KATNA1, KAZN, KCNA7, KCNAB3, KCNH2, KCNH4, KCNH6, KCNJ15, KCNK3, KCNMB3, KCNQ2, KCTD1, KCTD16, KCTD21, KCTD7, KIAA1210, KIAA1217, KIAA1328, KIAA1958, KIF18A, KIF19, KIF5A, KIFC1, KLC3, KLF11, KLF12, KLHDC7A, KLHDC7B, KLHL22, KLHL3, KLHL6, KLRC1, KNDC1, KPNA5, KRIT1, KRT39, KRT40, KRTAP4-11, KYAT3, KYNU, LAMA2, LAMA3, LAMC2, LCA5L, LIPC, LIPG, LMBR1L, LMF1, LOC124906010, LOC400499, LONRF1, LPAR2, LPIN2, LPO, LPXN, LRBA, LRCH3, LRRC15, LRRC41, LRRN3, LSP1, MAFG, MAGI1, MAGI2, MAGI3, MAML1, MAN2A2, MAP3K8, MAPKBP1, MARCHF10, MARS2, MARVELD2, MARVELD3, MATN4, MBOAT2, MCM10, MCTP2, MCU, MDC1, MED13L, MED18, MED22, MEI1, METAP1D, METTL14, MFAP4, MGA, MGAM, MGAT5B, MGP, MID1, MILR1, MINAR1, MINDY4, MIXL1, MLF1, MME, MMP16, MMP17, MMP20, MMP26, MORN4, MRC2, MROH5, MSANTD4, MSANTD7, MSL2, MSS51, MTBP, MTCL2, MTHFD2L, MTHFSD, MTMR3, MTMR4, MUC19, MVB12B, MXD1, MYH15, MYL2, MYLIP, MYO1B, MYO1D, MYO1H, MYO5A, MYO9A, N4BP1, NAB1, NADK2, NAPB, NCKIPSD, NDRG2, NECAB3, NEDD4, NEDD9, NEFM, NEXN, NFASC, NFAT5, NFE2L1, NFKBIZ, NHLRC2, NIBAN1, NID2, NIPA1, NLGN1, NLK, NLRP2, NLRX1, NPPA, NR1H3, NR3C1, NR6A1, NRM, NRP1, NTNG1, NUMB, NUS1, NXPH1, NXPH2, NXPH3, OBSCN, ODF2L, OGN, OMG, ONECUT2, OOSP2, OPA3, OR52I1, OR5AS1, OR5H1, OR6Y1, OR8S1, ORAI1, OSBP, OSBPL10, OSBPL5, OSBPL6, OSCP1, OSMR, OTOA, OTUD6B, OTULINL, OXSR1, P2RX6, P2RX7, P2RY14, P3H3, P3H4, P4HA2, PACC1, PAPOLG, PAQR8, PARD6B, PAWR, PBX4, PCBP4, PCDH17, PCIF1, PCMTD1, PCSK2, PDE11A, PDE3B, PDE4DIP, PDIA2, PDK2, PDLIM3, PDPR, PELI3, PER1, PEX5L, PEX6, PFKFB4, PGLYRP4, PHAF1, PHLPP2, PHRF1, PIGG, PIGW, PIK3C3, PIKFYVE, PIP4K2C, PKD1L1, PKIB, PLA2G15, PLAC8L1, PLAG1, PLCD3, PLEKHA1, PLEKHA2, PLEKHA5, PLEKHG1, PLEKHG2, PLOD2, PLXNA4, POLH, POLK, POLR1B, POMGNT1, POMT2, PORCN, PPARGC1B, PPFIA2, PPIL4, PPIL6, PPIP5K1, PPP1R15A, PPP2R2B, PPP3R2, PRDM11, PRDM15, PRDM4, PRELP, PRIM2, PRKAA1, PRKAB2, PROM1, PROSER1, PRR12, PRRT2, PRTN3, PRX, PSD2, PSD3, PSMD5, PTCH1, PTGS2, PTK6, PTPDC1, PTPRH, PTPRQ, PTPRZ1, PUS10, PYDC1, RAB12, RAB26, RAB31, RAB3B, RAB3D, RAC2, RAC3, RAMP2, RANBP17, RARG, RASGEF1B, RASL10B, RASSF3, RASSF6, RBM20, RBM34, RBM41, RBM46, RC3H2, RCAN1, RCOR1, RECK, RECQL5, RENBP, RGL1, RGR, RGS17, RHBDD3, RHOT1, RIMS3, RIN3, RIPOR1, RLF, RLIM, RNF139, RNF14, RNF146, RNF168, RNF216, RNF26, RNF8, RNPEPL1, ROPN1L, RPA4, RPRD2, RPS6KA2, RPS6KL1, RPTOR, RUNX1T1, S100A10, SACM1L, SAMD14, SASH3, SAV1, SAXO5, SCAND3, SCN3A, SCN4A, SCN7A, SCNN1B, SCNN1G, SCYL3, SDC1, SDC2, SEC23IP, SEC24A, SEL1L, SEMA3A, SENP7, SERINC2, SERINC5, SERPINB10, SETD3, SETD9, SEZ6L2, SFXN2, SFXN5, SGSM1, SHANK2, SHC3, SHH, SHLD3, SHOC1, SHOX2, SHROOM1, SHTN1, SIAE, SIN3A, SIPA1L3, SIRT1, SIRT4, SLC12A2, SLC12A8, SLC17A4, SLC17A5, SLC1A2, SLC22A8, SLC24A5, SLC25A23, SLC25A30, SLC25A45, SLC25A51, SLC26A11, SLC26A6, SLC26A8, SLC37A1, SLC38A9, SLC39A1, SLC39A13, SLC39A7, SLC3A1, SLC47A1, SLC4A1, SLC4A8, SLC5A11, SLC5A3, SLC6A1, SLC6A15, SLC6A2, SLC7A14, SLC8A3, SLC9A6, SLITRK5, SLX4, SMC2, SMIM45, SMURF1, SNTG1, SNX19, SNX4, SOBP, SORBS3, SOSTDC1, SP4, SPA17, SPAG17, SPATA13, SPATA2, SPDYE5, SPECC1L, SPEG, SPHK1, SPIDR, SPINK2, SPMIP5, SPNS3, SPTA1, SPTBN1, SPTBN5, SRGAP1, SRGAP3, SRPRA, SRRM3, SRRM5, ST3GAL3, STARD4, STARD9, STEAP1B, STK10, STK26, STK3, STK31, STK35, STK36, STON1, STOX2, STRIP2, STX3, STXBP4, SULT1C4, SULT2B1, SV2C, SYNE1, SYNPO, SYP, TACC2, TAF1A, TANC1, TASOR, TBC1D10A, TBCCD1, TBCE, TCF12, TEAD4, TECPR2, TET2, TET3, TFPI, TGFB2, THAP8, THEMIS, THY1, TK2, TLL2, TMC1, TMED8, TMEM100, TMEM131, TMEM168, TMEM175, TMEM184A, TMEM213, TMEM244, TMEM268, TMEM38A, TMEM53, TMEM67, TMEM68, TMEM94, TNFRSF10A, TNR, TNRC18, TOB2, TP53I3, TPH1, TPMT, TRAF3, TRAF7, TRAPPC12, TRDN, TRERF1, TRIB1, TRIM56, TRIM58, TRIM63, TRIM75, TRIM9, TRIT1, TRMT10B, TRPM3, TRPM5, TSBP1, TSC2, TSC22D2, TSC22D3, TSEN34, TSHR, TSHZ1, TSHZ3, TSPAN11, TSPAN12, TSPAN17, TSPAN5, TSSK2, TTC21B, TTC39B, TTPAL, TXLNA, TYSND1, UBR2, UBR3, UFSP1, UGT2B7, UNC5D, USP31, USP32, USP43, USP51, UTRN, VAMP2, VAX2, VCAN, VEPH1, VIL1, VIPAS39, VPS13D, VPS50, VSTM4, WAS, WASL, WDCP, WDR19, WDR53, WDR90, WDSUB1, WNK2, WNT2B, WNT5A, WWP2, XCR1, XKR6, XPO5, ZBED1, ZBTB20, ZBTB24, ZBTB34, ZBTB37, ZBTB9, ZC3H12C, ZDHHC20, ZMIZ2, ZNF12, ZNF136, ZNF169, ZNF17, ZNF200, ZNF202, ZNF225, ZNF233, ZNF248, ZNF26, ZNF263, ZNF276, ZNF280D, ZNF284, ZNF318, ZNF320, ZNF347, ZNF362, ZNF417, ZNF428, ZNF430, ZNF438, ZNF468, ZNF471, ZNF497, ZNF507, ZNF525, ZNF528, ZNF552, ZNF555, ZNF566, ZNF569, ZNF582, ZNF584, ZNF587B, ZNF606, ZNF610, ZNF678, ZNF680, ZNF691, ZNF704, ZNF713, ZNF737, ZNF747, ZNF75A, ZNF775, ZNF791, ZNF799, ZNF83, ZNRF1, ZNRF3, ZSCAN2, ZSCAN20, ZSCAN21, ZW10
Column: CAS-115-452-s009.xlsx-miR-20a-ENS_ID

Genes (1095): A2ML1, AARS1, ABAT, ABCC3, ABCC9, ABCD4, ABCG1, ABHD17C, ABI3BP, ACACB, ACAN, ACER3, ACP2, ACSL1, ACSL6, ACSM2B, ACSS1, ACTL8, ACY3, ADAM7, ADAMTS13, ADAMTS3, ADARB2, ADCY10, ADCY8, ADD2, ADGRB3, ADGRE1, ADGRF1, ADGRG3, ADGRL2, ADORA3, ADRB2, AFAP1L1, AFG2B, AGBL2, AGMO, AKNA, ALB, ALDH2, ALDH3A2, ALDH4A1, ALDOB, ALPK3, AMBP, AMHR2, ANKAR, ANKLE2, ANKRD13B, ANKRD33B, ANKRD6, APAF1, APOL6, APOOL, APPBP2, ARAP1, ARAP2, AREL1, ARHGAP12, ARHGAP26, ARHGAP28, ARHGEF10, ARHGEF17, ARID3B, ARID5B, ARL11, ARL4D, ARL6, ARMC9, ARRDC3, ARSB, ASB15, ASTN2, ASXL3, ATAD1, ATF3, ATG4A, ATL1, ATMIN, ATP6V0A4, ATP6V0E2, ATP7A, ATP8A1, ATP8A2, ATP8B3, ATRNL1, B4GALT4, BBS10, BBS9, BCAM, BCAS1, BCL11A, BCL11B, BCL2, BCL2L14, BICD2, BIN2, BIVM, BLM, BLOC1S5, BLTP3B, BLZF1, BMAL2, BNIP2, BOD1, BPI, BPIFB4, BRF2, BRPF1, BSN, BTBD8, BTG2, BTN1A1, BTN3A1, C12orf56, C18orf54, C1QTNF9B, C1orf198, C1orf50, C20orf202, C2orf92, C4orf33, C5orf15, C6orf163, C9orf72, CA12, CA14, CA8, CACNA1C, CACNA1D, CACNA2D1, CAD, CADM2, CALD1, CAMK1, CAMSAP2, CAPN11, CAPN7, CAPN8, CAPRIN2, CARD19, CASK, CASKIN1, CASP10, CASTOR2, CATSPERG, CBFB, CBX7, CCDC102B, CCDC181, CCDC186, CCDC190, CCDC197, CCDC33, CCDC80, CCL16, CCL23, CCL25, CCNE1, CCP110, CCR8, CD160, CD163L1, CD226, CDC42BPA, CDC42EP3, CDCP1, CDH12, CDH20, CDH23, CDHR3, CDK15, CDK19, CDK6, CEACAM8, CELA2A, CENPL, CEP126, CEP152, CEP70, CEP78, CEP97, CETP, CFAP251, CFAP263, CFAP69, CFAP97D2, CGAS, CGB2, CHAC1, CHDH, CHL1, CHM, CHRNA6, CHST15, CIMIP5, CLCN7, CLEC11A, CLEC1B, CLEC4M, CLIP2, CLMN, CLP1, CLPTM1, CLRN1, CLU, CLXN, CMTM8, CNDP1, CNEP1R1, CNPPD1, CNR1, COG1, COL12A1, COL13A1, COL18A1, COL19A1, COL4A2, COL8A1, COQ7, COQ8A, CORO2A, COXFA4L3, CPEB3, CR1, CREB3L2, CREBRF, CREG2, CRYL1, CSF3R, CSMD2, CTDP1, CTIF, CTSL, CTSO, CYP1B1, CYP24A1, CYP2R1, D2HGDH, DAB1, DCLK2, DCLRE1A, DCST1, DCUN1D4, DDHD1, DDR2, DDX51, DEF6, DENND5A, DET1, DGCR2, DGCR6L, DGKG, DGLUCY, DHH, DHX33, DIO2, DIP2B, DIPK2A, DLG3, DMD, DMPK, DNAAF9, DNAH14, DNAH3, DNAH5, DNAH8, DNAH9, DNAJA4, DNAJC13, DNAJC16, DNAJC18, DNAJC22, DNAL4, DNM1, DOCK11, DOCK5, DOK3, DOK6, DOP1B, DPH1, DPP6, DPP9, DPY19L4, DRC7, DRD5, DROSHA, DXO, DYNC2I1, DYRK3, DZIP3, ECE1, ECHDC2, EDNRA, EEF2K, EFHC1, EFR3B, EHBP1, ELAVL4, ELK1, ELL, ELMO2, ELN, EML3, EML5, EML6, EMP2, EMX1, ENO4, ENPP1, EOGT, EP300, EPHA4, EPHB1, ERCC6, ERCC6L, ERCC6L2, EREG, ERLIN2, ERLN, ERMP1, ESRP1, ETV1, EVA1C, EXO5, EXOC7, EXOSC10, EXPH5, EXT2, FAAP100, FAM107A, FAM117B, FAM13A, FAM168B, FAM171B, FAM186A, FAM78B, FANCE, FANCF, FAS, FAXC, FBXL16, FBXO16, FBXO30, FBXO31, FBXO42, FBXO43, FBXW10B, FER, FERRY3, FGD4, FGF13, FHL1, FJX1, FKBP5, FKBP9, FMO5, FMOD, FN1, FNDC3A, FNDC3B, FOLR2, FOS, FOSB, FOSL2, FOXC2, FOXP2, FSD1L, FUT3, FYB1, G6PC2, GAB1, GADD45A, GARNL3, GBF1, GCA, GCNT3, GCNT4, GDAP2, GDPD4, GDPD5, GGT7, GHRHR, GIMAP2, GJA1, GJB1, GJD3, GK, GLB1L3, GLIPR1L2, GLS2, GLYAT, GNAI1, GNAQ, GNLY, GNPTAB, GORASP1, GP1BA, GPATCH1, GPC5, GPNMB, GPR137C, GPR19, GPSM1, GPX8, GRAMD1A, GREB1L, GRIPAP1, GRM6, GSDMB, GSDMD, GSTO2, GTF2E2, GTPBP2, GUCA1B, GULP1, H3-4, H3C7, HACL2, HAND2, HAP1, HBB, HCK, HDAC11, HDX, HECTD1, HECTD4, HELZ, HEMK1, HEY2, HGH1, HHAT, HOOK1, HOXA13, HOXB4, HP, HPS6, HROB, HS6ST3, HSD17B14, HSD17B2, HSPA14, HSPA4L, HTT, IDNK, IFNGR1, IFT172, IGF1, IGF1R, IGFBP2, IGHMBP2, IGSF8, IGSF9B, IKZF2, IL21R, IL33, IL4I1, ILDR2, INTS4, INTS6L, INTU, IQSEC1, IRS1, ITGAL, ITGB8, ITLN1, ITPR3, ITPRID1, IZUMO3, JADE3, JAK2, JMY, JUP, KANK1, KANK3, KANSL3, KANTR, KATNA1, KAZN, KCNA7, KCNAB3, KCNH2, KCNH4, KCNH6, KCNJ15, KCNK3, KCNMB3, KCNQ2, KCTD1, KCTD16, KCTD21, KCTD7, KIAA1210, KIAA1217, KIAA1328, KIAA1958, KIF18A, KIF19, KIF5A, KIFC1, KLC3, KLF11, KLF12, KLHDC7A, KLHDC7B, KLHL22, KLHL3, KLHL6, KLRC1, KNDC1, KPNA5, KRIT1, KRT39, KRT40, KRTAP4-11, KYAT3, KYNU, LAMA2, LAMA3, LAMC2, LCA5L, LIPC, LIPG, LMBR1L, LMF1, LOC400499, LONRF1, LPAR2, LPIN2, LPO, LPXN, LRBA, LRCH3, LRRC15, LRRC41, LRRN3, LSP1, MAFG, MAGI1, MAGI2, MAGI3, MAML1, MAN2A2, MAP3K8, MAPKBP1, MARCHF10, MARS2, MARVELD2, MARVELD3, MATN4, MBOAT2, MCM10, MCTP2, MCU, MDC1, MED13L, MED18, MED22, MEI1, METAP1D, METTL14, MFAP4, MGA, MGAM, MGAT5B, MGP, MID1, MILR1, MINAR1, MINDY4, MIXL1, MLF1, MME, MMP16, MMP17, MMP20, MMP26, MORN4, MRC2, MROH5, MSANTD4, MSL2, MSS51, MTBP, MTCL2, MTHFD2L, MTHFSD, MTMR3, MTMR4, MUC19, MVB12B, MXD1, MYH15, MYL2, MYLIP, MYO1B, MYO1D, MYO1H, MYO5A, MYO9A, N4BP1, NAB1, NADK2, NAPB, NCKIPSD, NDRG2, NECAB3, NEDD4, NEDD9, NEFM, NEXN, NFASC, NFAT5, NFE2L1, NFKBIZ, NHLRC2, NIBAN1, NID2, NIPA1, NLGN1, NLK, NLRP2, NLRX1, NPPA, NR1H3, NR3C1, NR6A1, NRM, NRP1, NTNG1, NUMB, NUS1, NXPH1, NXPH2, NXPH3, OBSCN, ODF2L, OGN, OMG, ONECUT2, OOSP2, OPA3, OR52I1, OR5AS1, OR5H1, OR6Y1, OR8S1, ORAI1, OSBP, OSBPL10, OSBPL5, OSBPL6, OSCP1, OSMR, OTOA, OTUD6B, OTULINL, OXSR1, P2RX6, P2RX7, P2RY14, P3H3, P3H4, P4HA2, PACC1, PAPOLG, PAQR8, PARD6B, PAWR, PBX4, PCBP4, PCDH17, PCIF1, PCMTD1, PCSK2, PDE11A, PDE3B, PDE4DIP, PDIA2, PDK2, PDLIM3, PDPR, PELI3, PER1, PEX5L, PEX6, PFKFB4, PGLYRP4, PHAF1, PHLPP2, PHRF1, PIGG, PIGW, PIK3C3, PIKFYVE, PIP4K2C, PKD1L1, PKIB, PLA2G15, PLAC8L1, PLAG1, PLCD3, PLEKHA1, PLEKHA2, PLEKHA5, PLEKHG1, PLEKHG2, PLOD2, PLXNA4, POLH, POLK, POLR1B, POMGNT1, POMT2, PORCN, PPARGC1B, PPFIA2, PPIL4, PPIL6, PPIP5K1, PPP1R15A, PPP2R2B, PPP3R2, PRDM11, PRDM15, PRDM4, PRELP, PRIM2, PRKAA1, PRKAB2, PROM1, PROSER1, PRR12, PRRT2, PRTN3, PRX, PSD2, PSD3, PSMD5, PTCH1, PTGS2, PTK6, PTPDC1, PTPRH, PTPRQ, PTPRZ1, PUS10, PYDC1, RAB12, RAB26, RAB31, RAB3B, RAB3D, RAC2, RAC3, RAMP2, RANBP17, RARG, RASGEF1B, RASL10B, RASSF3, RASSF6, RBM20, RBM34, RBM41, RBM46, RC3H2, RCAN1, RCOR1, RECK, RECQL5, RENBP, RGL1, RGR, RGS17, RHBDD3, RHOT1, RIMS3, RIN3, RIPOR1, RLF, RLIM, RNF139, RNF14, RNF146, RNF168, RNF216, RNF26, RNF8, RNPEPL1, ROPN1L, RPA4, RPRD2, RPS6KA2, RPS6KL1, RPTOR, RUNX1T1, S100A10, SACM1L, SAMD14, SASH3, SAV1, SAXO5, SCAND3, SCN3A, SCN4A, SCN7A, SCNN1B, SCNN1G, SCYL3, SDC1, SDC2, SEC23IP, SEC24A, SEL1L, SEMA3A, SENP7, SERINC2, SERINC5, SERPINB10, SETD3, SETD9, SEZ6L2, SFXN2, SFXN5, SGSM1, SHANK2, SHC3, SHH, SHOC1, SHOX2, SHROOM1, SHTN1, SIAE, SIN3A, SIPA1L3, SIRT1, SIRT4, SLC12A2, SLC12A8, SLC17A4, SLC17A5, SLC1A2, SLC22A8, SLC24A5, SLC25A23, SLC25A30, SLC25A45, SLC25A51, SLC26A11, SLC26A6, SLC26A8, SLC37A1, SLC38A9, SLC39A1, SLC39A13, SLC39A7, SLC3A1, SLC47A1, SLC4A1, SLC4A8, SLC5A11, SLC5A3, SLC6A1, SLC6A15, SLC6A2, SLC7A14, SLC8A3, SLC9A6, SLITRK5, SLX4, SMC2, SMIM45, SMURF1, SNTG1, SNX19, SNX4, SOBP, SORBS3, SOSTDC1, SP4, SPA17, SPAG17, SPATA13, SPATA2, SPDYE5, SPECC1L, SPEG, SPHK1, SPIDR, SPINK2, SPMIP5, SPNS3, SPTA1, SPTBN1, SPTBN5, SRGAP1, SRGAP3, SRPRA, SRRM3, SRRM5, ST3GAL3, STARD4, STARD9, STEAP1B, STK10, STK26, STK3, STK31, STK35, STK36, STON1, STOX2, STRIP2, STX3, STXBP4, SULT1C4, SULT2B1, SV2C, SYNE1, SYNPO, SYP, TACC2, TAF1A, TANC1, TASOR, TBC1D10A, TBCCD1, TBCE, TCF12, TEAD4, TECPR2, TET2, TET3, TFPI, TGFB2, THAP8, THEMIS, THTPA, THY1, TK2, TLL2, TMC1, TMC6, TMED8, TMEM100, TMEM131, TMEM168, TMEM175, TMEM184A, TMEM213, TMEM244, TMEM268, TMEM38A, TMEM53, TMEM67, TMEM68, TMEM94, TNFRSF10A, TNR, TNRC18, TOB2, TP53I3, TPH1, TPMT, TRAF3, TRAF7, TRAPPC12, TRAPPC13, TRDN, TRERF1, TRIB1, TRIM56, TRIM58, TRIM63, TRIM9, TRIT1, TRMT10B, TRPM3, TRPM5, TSBP1, TSC2, TSC22D2, TSC22D3, TSEN34, TSHR, TSHZ1, TSHZ3, TSPAN11, TSPAN12, TSPAN17, TSPAN5, TSSK2, TTC21B, TTC39B, TTPAL, TXLNA, TYSND1, UBR2, UBR3, UFSP1, UGT2B7, UNC5D, USP31, USP32, USP43, USP51, UTRN, VAMP2, VAX2, VCAN, VEPH1, VIL1, VIPAS39, VPS13D, VPS50, VSTM4, WAS, WASL, WDCP, WDR19, WDR53, WDR90, WDSUB1, WNK2, WNT2B, WNT5A, WWP2, XCR1, XKR6, XPO5, ZBED1, ZBTB20, ZBTB24, ZBTB34, ZBTB37, ZBTB9, ZC3H12C, ZDHHC20, ZMIZ2, ZNF12, ZNF136, ZNF169, ZNF17, ZNF200, ZNF202, ZNF225, ZNF233, ZNF248, ZNF26, ZNF263, ZNF276, ZNF280D, ZNF284, ZNF318, ZNF320, ZNF347, ZNF362, ZNF417, ZNF428, ZNF430, ZNF438, ZNF468, ZNF471, ZNF497, ZNF507, ZNF525, ZNF528, ZNF552, ZNF555, ZNF566, ZNF569, ZNF582, ZNF584, ZNF587B, ZNF606, ZNF610, ZNF678, ZNF680, ZNF691, ZNF704, ZNF713, ZNF737, ZNF747, ZNF75A, ZNF775, ZNF791, ZNF799, ZNF83, ZNRF1, ZNRF3, ZSCAN2, ZSCAN20, ZSCAN21, ZW10
Column: CAS-115-452-s009.xlsx-miR-20a-Symbol

Genes (852): AADACL2, AAK1, ABAT, ABCA13, ABCB4, ABCC2, ABCD4, ABHD17C, ABLIM1, ABTB1, ACAD11, ACAP1, ACP2, ACRV1, ACSS3, ACTL8, ADAM29, ADAM7, ADAM9, ADAMTS20, ADAMTS5, ADAMTSL3, ADGRF1, ADGRG7, ADM5, AFG1L, AFG2B, AGBL2, AGO2, AJUBA, AK9, AKR1D1, AKT3, ALB, ALDH1L1, ALPG, AMBP, AMHR2, ANK1, ANKRD13B, ANKRD45, ANKS3, ANO2, AOAH, AP1M2, AP4E1, APAF1, APOOL, APPBP2, ARAP2, ARHGAP12, ARHGAP35, ARHGDIG, ARID3B, ARL11, ARL5B, ARL6, ARMC9, ASB15, ATG14, ATG4A, ATMIN, ATP11B, ATP7A, ATR, ATXN7L3, B4GALNT1, BAHCC1, BARX2, BAZ2B, BBS2, BCAS1, BCL11A, BCL2, BEND6, BICRAL, BIVM, BLTP2, BLTP3B, BLZF1, BMAL2, BMPER, BNC2, BNIP2, BOC, BOD1, BRAP, BRD8, BTBD3, BTG2, C19orf47, C1QTNF8, C20orf203, C20orf96, C4orf33, C9orf72, CA13, CACNA1C, CACNA1E, CACNA2D1, CACNB4, CALCOCO2, CALD1, CALHM4, CAMSAP2, CAP2, CAPS2, CARD19, CARF, CARMIL1, CASD1, CASTOR2, CBX7, CCDC102B, CCDC190, CCDC27, CCDC33, CCDC97, CCM2, CD160, CD19, CD200, CD274, CD44, CDH4, CDH7, CDHR3, CDK10, CDK17, CDK19, CEACAM19, CENPI, CEP15, CEP152, CEP70, CEP97, CETP, CFAP119, CFAP251, CFAP44, CGNL1, CHIC1, CIMIP5, CLCN7, CLDN4, CLEC12A, CLEC16A, CLEC1B, CLIP2, CLMN, CLN6, CLOCK, CLP1, CLVS2, CMTM8, CNKSR2, CNN1, CNPPD1, CNTN2, COG1, COL10A1, COL12A1, COL13A1, COL17A1, COL1A1, COL4A1, COL6A3, COL8A1, COLEC11, COQ10A, COQ7, CORO2A, CPA6, CPLANE1, CPM, CREB3L1, CREG2, CRISPLD1, CRPPA, CRY2, CRYL1, CSMD2, CSNK1G1, CTNNA3, CYLD, CYP27B1, CYP2R1, DCAF15, DCAF4, DCC, DCDC1, DCLK2, DCLRE1A, DCUN1D4, DDB2, DDHD1, DENND4B, DENND5A, DENND5B, DGCR2, DGCR6L, DIP2B, DISP3, DLC1, DLX2, DLX4, DLX6, DNAH10, DNAH6, DNAH8, DNAJB8, DNAJC16, DNAJC18, DNAJC22, DNAJC27, DOP1B, DPP9, DRAXIN, DROSHA, DSE, DSG4, DTNA, DTX2, DUSP7, DXO, DYNLT2, DZIP1, ECE1, ECHDC2, EDA2R, EEF2K, EFHC1, EFNA3, EGR2, EID2B, ELF3, ELL, ELMO2, ENGASE, ENO2, ENPP1, EPB41L5, EPGN, EPM2A, EPSTI1, ERBB3, ERBB4, ERLIN2, ESR1, ESRP1, ESRRB, ESRRG, ETV1, EXOC7, EXT2, FA2H, FAM114A2, FAM120B, FAM13B, FAM161A, FAM168B, FAM171B, FAM177B, FAM186A, FAM186B, FAM227A, FAM227B, FAM228B, FAM234B, FAM53C, FAM78B, FAM90A1, FANCB, FANCE, FANCF, FBN3, FBXO16, FBXO44, FGD2, FGD4, FGF14, FGFBP2, FGFR1, FHL1, FIGN, FITM1, FLT1, FMOD, FN1, FNDC3A, FOXJ2, FOXRED2, FREM2, FREY1, FRRS1, FUCA2, FZD2, GAB1, GABRB2, GADD45A, GALC, GALNT9, GALNTL5, GALNTL6, GALR1, GAREM2, GARIN1A, GBF1, GDPD4, GFAP, GIN1, GIPC2, GKAP1, GLIPR2, GLT1D1, GNLY, GOLM1, GPR35, GPRC5B, GPSM1, GREB1, GREB1L, GRIP1, GSTA4, GTF2E2, GULP1, GYS1, GZF1, H1-0, H2BC13, HACL2, HASPIN, HAVCR2, HDAC4, HEATR4, HECTD1, HECTD3, HECTD4, HECW2, HELB, HELT, HEPHL1, HES2, HFE, HGH1, HHAT, HIP1, HLA-DOB, HOOK1, HOXC13, HPD, HPSE, HSBP1L1, HSD17B14, HSD17B2, HSPG2, HTT, HYAL1, IDNK, IFT172, IFT54, IGSF8, IL12RB1, IL13RA1, IL17D, IL33, IL4I1, INSL6, INTS6L, IP6K1, IQCK, ITGA6, ITGAM, ITPKB, ITPRID1, JADE2, KANK1, KANSL3, KANTR, KATNA1, KCNJ9, KCNMB3, KCNN1, KHDRBS3, KIAA1549, KIAA2012, KIF18A, KIFBP, KIFC1, KLF10, KLF11, KLHL11, KLHL2, KLHL6, KRIT1, KRTAP1-1, KYAT3, L3HYPDH, LAMB1, LANCL1, LCP2, LEO1, LGALS12, LIMK2, LIN28A, LKAAEAR1, LMF1, LNP1, LPAR2, LRBA, LRCH3, LRFN3, LRRC15, LRRC41, LSM14B, LSP1, LUZP2, LYSMD3, MAGEA12, MAGEB18, MAGI1, MAN2A2, MANSC1, MAP1LC3C, MAP2K7, MAP3K21, MAP4K4, MARCHF7, MBIP, MBOAT2, MBTPS2, MC4R, MCF2L2, MED13L, MED18, MEGF8, MEIS3, METAP1D, METRNL, METTL16, MGAM, MGP, MICA, MIGA1, MINDY4, MISFA, MITF, MME, MMP16, MMP26, MMP9, MNMIP1, MOGAT3, MORN1, MORN4, MSH5, MSL2, MTHFSD, MTMR14, MTMR4, MUC16, MUC17, MUC6, MXRA7, MYO16, MYPOP, NAB1, NBPF12, NCKIPSD, NEBL, NEDD4, NEDD4L, NEIL1, NEK1, NEK10, NEK7, NEXN, NFASC, NFE2, NFE2L1, NID2, NIPA1, NLGN1, NLRP11, NMRK1, NOL4, NOVA2, NPAS3, NPHS1, NSF, NT5DC3, NT5E, NTRK1, NUS1, OBSCN, OCM2, ODAD1, ODAD2, ONECUT2, OR13C3, OR1L8, OR2A5, OR4D2, OR5AN1, OR6Y1, OR8D1, OSBPL1A, OTUD1, P2RX4, P2RY10, PACC1, PACSIN1, PAQR8, PARD6B, PARS2, PBXIP1, PCIF1, PCSK2, PDCD1, PDE3B, PDIK1L, PDPK1, PDPR, PDZD7, PF4, PGR, PHAF1, PHKG2, PHLPP2, PHRF1, PI4K2B, PIERCE2, PIK3C3, PIP4K2C, PJVK, PKD1, PKP4, PLAG1, PLB1, PLCD3, PLEKHA1, PLEKHA2, PLXND1, POLH, PON3, PPARD, PPFIA1, PPFIA2, PPFIBP1, PPP1R15A, PRDM15, PRELID2, PRKCB, PRKCG, PRLR, PROCR, PROSER1, PRPF18, PRPF40B, PSD3, PTCHD3, PTGFRN, PTK2, PTPN3, PTPRB, PTPRD, PTPRQ, PTPRT, PUS10, RAB11FIP5, RAB15, RAB22A, RAC2, RANBP17, RASA3, RASGRP1, RBM15, RBM41, RBMXL1, RCBTB1, RCOR1, RECQL4, RFNG, RGPD4, RGS5, RHOBTB1, RHOT1, RIMS2, RIMS3, RIN1, RIN3, RIOK1, RLBP1, RMDN2, RMI2, RNF24, RNF26, RNPEPL1, ROBO1, ROM1, RPRD2, RTP1, RUNX1T1, RYR2, S1PR5, SACM1L, SAFB2, SAMD12, SATB1, SCML4, SCN11A, SCN1A, SCN3A, SCYL3, SDK1, SEC14L3, SEC16A, SEMA3D, SEPTIN4, SEPTIN8, SERINC5, SERPINB5, SETD3, SFXN3, SH2B3, SHISA9, SIAH1, SIGLEC12, SIN3A, SIPA1L2, SIRT1, SKAP1, SLC10A1, SLC12A2, SLC12A7, SLC1A2, SLC25A22, SLC25A23, SLC25A48, SLC26A9, SLC2A13, SLC33A2, SLC35F4, SLC3A1, SLC4A8, SLC5A4, SLC6A1, SLC6A15, SLC6A2, SLC75A1, SLFNL1, SLX4, SMG8, SMIM18, SMPD3, SMPDL3A, SNIP1, SNX18, SOBP, SP4, SPAG4, SPATA17, SPATA3, SPATA6L, SPDYC, SPDYE5, SPECC1, SPECC1L, SPEG, SPHK1, SPIDR, SPINK2, SPMIP5, SPP1, SPPL2C, SPTA1, SPTBN2, SRARP, SRGAP3, SRPRA, SRRM5, ST3GAL5, ST3GAL6, ST6GALNAC1, ST8SIA1, STAMBPL1, STARD10, STAT1, STIM1, STK26, STK3, STK36, STRA6, STRIP2, STX11, STXBP6, SUPV3L1, SV2C, SWT1, SYNJ1, SYP, SYTL2, TAGAP, TANGO2, TAPT1, TBC1D21, TBCCD1, TBCE, TBX15, TCF12, TCTN2, TENM3, TEPSIN, TERT, TET2, TF, TFAP2B, TFEB, TGFBR1, TGFBR2, TGM5, THEMIS, THNSL1, TIE1, TIGD6, TIMM23B, TIPE1, TIRAP, TJP1, TJP3, TLCD4, TLE4, TMED8, TMEM106A, TMEM127, TMEM200A, TMEM233, TMEM268, TMEM38A, TNFRSF10A, TNFRSF21, TNFSF10, TNKS2, TOGARAM1, TOP3B, TRAF1, TRAF3, TRAF3IP2, TRAF5, TRIB1, TRIM2, TRIM66, TRIP4, TRMT10B, TRMT1L, TRPC3, TRPC4AP, TRPM1, TRPM3, TSBP1, TSC22D3, TSEN34, TSHZ2, TSHZ3, TTC23, TTLL3, TTLL5, TXLNA, TXNDC16, TXNRD3, TYSND1, UBE2Q1, UBN1, UBR1, ULK2, UNC5B, UNC5D, UPF1, USH1G, USH2A, USP30, USP31, UVRAG, VAMP2, VDR, VPS39, VSIG10L, VWA1, VWCE, VWF, WARS2, WASL, WDCP, WDFY1, WDR19, WDSUB1, WFDC9, XKR4, XPO5, ZBTB10, ZBTB24, ZBTB40, ZC2HC1C, ZC4H2, ZDHHC11B, ZDHHC20, ZER1, ZKSCAN2, ZKSCAN3, ZMAT4, ZMIZ2, ZMYM6, ZNF148, ZNF202, ZNF212, ZNF217, ZNF25, ZNF263, ZNF284, ZNF34, ZNF350, ZNF408, ZNF428, ZNF430, ZNF44, ZNF462, ZNF493, ZNF496, ZNF530, ZNF552, ZNF554, ZNF560, ZNF571, ZNF579, ZNF592, ZNF614, ZNF616, ZNF624, ZNF627, ZNF628, ZNF652, ZNF704, ZNF75D, ZNF761, ZNF793, ZNF81, ZNF83, ZSCAN18, ZSCAN22, ZSCAN30, ZZEF1, ZZZ3
Column: CAS-115-452-s009.xlsx-miR-92a-ENS_ID

Paper: PMC10859618 (part 3 of 4)
